Paper: PMC7697532
Gene lists read by software from the paper's tables and supplementary files (Rummagene). Names were converted to human gene symbols, whatever the organism studied; row order is not kept.

Column: ijms-21-08456.nxml--Chemokines_Receptors_of_Chemokines
Caption: role in GC pathogenesis, and therefore this issue is frequently examined in clinical studies (**Table 4**)  The role of chemokine receptors in gastric cancer (GC)CXCR1Reduced expression associated with smaller tumor and lower TNM stageCXCR2Reduced expression correlated with large tumor and higher TNM stageCXCR3CXCR4CXCR7
Genes (5): CXCR2, CXCR3, CXCR1, CXCR4, ACKR3
